Source: Rummagene, which extracts columns of genes from supplementary tables. Genes are given as human symbols even where the study used another organism, and not in the table's order.

Genes (15): ABHD11, BIN1, CALD1, CFD, FABP5, FILIP1L, GSN, ISYNA1, LPCAT4, MYH11, OLFML3, S100A14, TGFB1I1, TINAGL1, TPM1
Column: jcav16p1479.nxml-Table_3-Gene

Genes (5): CASQ2, CTSE, FXYD6, MAP1A, XAGE2
Column: jcav16p1479.nxml-Table_4-Gene; jcav16p1479.nxml-Table_4-Ensembl

Genes (5): BRWD1, HMGA1, KPNA2, MGAT1, PRPS2
Column: jcav16p1479s1.pdf-0-Unnamed_9

Genes (22): BHLHE40, CCN1, COL1A1, CTHRC1, CTSC, CXCL1, CXCL8, DUSP1, EIF4A3, FOSB, HSPA1A, IFI27, MAT2A, MIDN, MMP2, MT2A, PLA2G2A, RARRES2, RHOBTB3, SOD2, TPPP3, TSPAN8
Column: jcav16p1479s1.pdf-19-S100A4

Paper: PMC11843231
